Paper: PMC7176728
Gene lists read by software from the paper's tables and supplementary files (Rummagene). Names were converted to human gene symbols, whatever the organism studied; row order is not kept.

Column: 41467_2020_Article_15821.nxml--Gene
Caption: 1. Seven tissues matched the known dominant expression patterns of the genes. An additional 3**4**  Distribution of GTEx eQTLs by tissue type in contaminating genesPRSS1PNLIPCPA1GP2CELA3AKRT13PGCKRT4PRLLIPFCLPSCTRB2FGAHPCKMMYBPC1MYH2ZG16B
Genes (5): KRT13, PRSS1, CELA3A, PNLIP, KRT4

Column: 41467_2020_Article_15821.nxml--Genes
Genes (18): PRSS1, LIPF, CKM, ZG16B, CELA3A, PGC, FGA, HP, MYBPC1, PNLIP, MYH2, PRL, KRT13, GP2, CPA1, CLPS, CTRB2, KRT4

Column: 41467_2020_15821_MOESM10_ESM.xlsx-Supplementary_Data_6-Unnamed_3
Caption: sequenced together. All 10 had cross-sample contamination of the type described herein (Supplementary Data **6**)  Supplementary Data 6
Genes (7): MYH7, TNNC2, GFAP, GPM6A, SFTPA1, APOA2, PRSS1
